Paper: PMC7338376
Source: Rummagene, which extracts columns of genes from supplementary tables. Genes are given as human symbols even where the study used another organism, and not in the table's order.

Column: Table_1.xlsx-CGGA-Table_S1-1_The_most_relevant_immune_genes_to_CD96_in_CGGA_dataset
Caption: and regulation of lymphocyte proliferation in the CGGA and TCGA databases, respectively (Figures 3A,B; **Supplementary Table S1**)  GO biological process analysis results for top 50 genes most relevant to CD96 in the CGGA and TCGA databases  Click here for additional data file
Genes (362): IRF8, CFD, IFI30, LGALS9, IL12RB1, PROS1, TNFSF13, MYO1F, CORO1A, CXCL16, LAT2, IFITM2, FASLG, APBB1IP, RNASE6, ICAM3, SARM1, FFAR3, TCIRG1, PRDX6, LPXN, RNASE2, CTSS, LYN, HLA-DRA, STAP1, IL2RA, SP100, CD3E, SERPINB6, PML, PYCARD, HEXB, FYB1, UNC93B1, BTN3A2, NFAM1, CD58, LGMN, NOD1, SECTM1, SASH3, RELB, TNFSF12, CD226, CCR2, IFI35, GZMH, CD27, KLRB1, LILRB1, PTGER4, IL6R, NFKB2, IFNGR2, CD7, SPN, CYBA, BAX, IFI16, C2, CST7, FPR1, GCH1, TNFRSF1A, ACTB, TLR8, SERPINA3, C1QB, TNFSF14, PSMB9, HLA-DRB1, NCF1, AMPD3, CAPZA1, FCGR2C, HLA-B, AGA, ALOX5, FUCA1, HAMP, LYZ, PLAC8, MICB, IL18, TBC1D10C, RNASE3, RAP2B, HFE, LILRB3, CD74, OSM, CD93, BCL10, SERPING1, MYO10, DAPP1, CD1D, LST1, LILRA2, FGL2, IGSF6, IL27, PTPN2, VSIG4, AIF1, HLA-DPB1, PTPN6, CYBB, GNS, REL, FGR, ITGAM, HLA-E, SLA, TRIM22, PRKCH, CTSB, NCKAP1L, CD40LG, RGS1, ISG20, DDOST, SLC11A1, C1RL, SIGLEC9, IL10, CASP4, PIK3R6, TNFRSF14, HCK, RHOG, TRIM21, PLCG2, CPPED1, INPP5D, ARHGAP9, SAMSN1, CD86, TNFSF8, HLA-DMA, CTSW, CD180, MAN2B1, DOCK2, HCST, IL10RB, GIMAP5, TMEM179B, PDCD1, BST2, ITGB2, CD68, APOBEC3F, LCP2, BRI3, B2M, GBP2, PLSCR1, IRF5, CD80, C1QA, TMBIM1, IL2RG, TLR2, CTSC, GYPC, TBKBP1, FPR3, PSME2, HK3, BCL3, NBEAL2, GCA, CD300LB, CREG1, TREM2, CD4, TREML1, HPSE, C5AR1, CTSD, GLIPR1, NECTIN2, CD37, RAB27A, FUCA2, IL4R, ARPC1B, FCGR3B, HLA-DQA1, CD33, CD3G, VAMP8, TNFRSF10C, ARHGAP45, LY86, TLR5, RNASET2, CD48, CLEC2B, GRN, IFITM3, CD69, CD40, ITGAX, C1QC, TGFB1, CMTM6, ITGB7, TIPE2, LY96, PRKCD, CCR1, HLA-A, SERPINB9, GAPT, MR1, IL16, VNN1, COTL1, PRKCE, PLAUR, LILRA6, HLA-DOA, SOCS3, SAMHD1, SUSD2, SP110, CTSZ, ICAM1, CD6, TGFBR2, TRIM38, HLA-F, MVP, CD14, LY75, TNFRSF10D, NEU1, A2M, NCF4, RIPK3, NOD2, STX11, CD300A, CD3D, PRAM1, TRAT1, CD300C, TNFRSF1B, LTB, ITGAL, PIK3CD, JAK3, C3, ELF1, CD84, PTPRC, S100A11, APOBEC3G, PRF1, CCL2, MANBA, DOK3, NPC2, POU2F2, APOBEC3C, ACP3, BATF, SIT1, NLRC4, PSMB10, GPR65, CD300LF, TRIM14, FCER1G, C1R, FTL, C1S, S100A9, IQGAP1, CASP8, CLEC10A, LCK, LAIR1, HLA-DMB, CCL5, GAS6, IL32, H2BC12, PLEKHO2, OSTF1, GZMA, PDCD1LG2, STING1, TEC, NMI, GPX1, CARD9, CD63, STK10, MNDA, CFI, CHI3L1, RIPK1, TLR1, DNASE1L1, CLEC7A, RAC2, GLA, SWAP70, HLA-DOB, RIN3, PYGL, EBI3, FCGRT, C3AR1, SERPINA1, TYROBP, TLR3, SIGLEC16, ARF6, LCP1, RNF19B, KLHL6, TLR6, RAC3, GMFG, STAT5A, CLCF1, IFITM1, HLA-DQB1, PSMB8, SIGLEC7, LTBR, TRIM34, B4GALT1, MYO1G, CSTB, WAS, HLX, BTK, TLR7, IRF1, ZAP70, CARD11, APOBEC3D, PIK3AP1, MX2, RNF135, SLAMF8, FCGR2A, GPR183, TNFRSF10A, TRPM2, BIN2, JAK2, GPR84, S100A8, FCGR1A, TLR10

Column: Table_1.xlsx-TCGA-Table_S1-2_The_most_relevant_immune_genes_to_CD96_in_TCGA_dataset
Genes (353): CCR1, IL2RA, NLRC4, NMI, GM2A, OLR1, FCGR1A, LTBR, CREG1, LAT2, PLCG2, CLEC10A, RNASE6, S100A8, GSN, TRIM34, CD40, HLA-DRB5, PRF1, PLAC8, SIT1, SLA, APBB1IP, CCR2, A2M, FGR, CPPED1, TGFBR2, CLEC7A, IL18, LILRB1, CSF1R, IL10, PLEKHO2, FTL, RNF19B, MVP, TNFRSF1B, HPSE, SP100, IL27, SNAP23, SASH3, HLA-DQB1, HEXB, C1QA, CD33, RIPK3, RAC3, SIGLEC16, HLA-DQA1, SAMHD1, PTPRC, HLA-B, GPR84, ASAH1, CD300C, PSMB9, PIK3AP1, APOBEC3C, COTL1, C1S, CARD9, OSM, FASLG, SLC11A1, CHI3L1, EBI3, TNFRSF10A, LY75, NCF4, GPX1, AMPD3, IFITM1, C3, LGALS9, GAS6, IL6R, ACP3, DOK3, BTK, TLR10, DUSP22, LTB, ITGB7, GCA, JAK2, CD300LB, PLSCR1, FCGR3B, GPR65, ARRB2, LY86, LCK, PDCD1LG2, TREML1, BIN2, CD86, SAMSN1, CD300A, TNFSF14, UBR3, IGSF6, ISG20, STAT5A, PRAM1, TREM2, FGL2, SERPINA1, TNFRSF10C, IFITM2, TMIGD2, PLAUR, GAPT, APOBEC3F, CD3D, CD3G, RNASE2, PTGER4, PIK3R6, LAIR1, TLR5, CYFIP1, CFD, CD7, CYBA, ITGB2, GPR183, CLEC2B, APOBEC3G, CD68, IL32, GCH1, NOD2, HLA-F, ST6GAL1, IFITM3, PTPN2, CXCL16, C3AR1, TLR2, PTPRJ, CYBB, CASP8, TLR3, FTH1, FPR1, TRIM21, CAPZA1, CD14, CTSZ, TCIRG1, MANBA, SIGLEC9, RAP2B, IRF2, GLA, TEC, APOBEC3D, INPP5D, UNC13D, GLIPR1, WAS, ARHGAP9, HK3, TNFSF12, HCK, RNASE3, ARPC1B, LST1, CFB, IRF1, GYPC, ELF1, TRIM22, TRAT1, BST2, TNFSF8, KLRB1, HLA-DMB, RAB27A, DNASE1L1, C2, FCGRT, SIGLEC7, GRN, CD226, NAIP, SLAMF8, AXL, CD180, GIMAP5, LGMN, ITGAX, HLA-DOA, LYZ, AIF1, MNDA, TBC1D10C, VNN1, CD80, BATF, RNASET2, STING1, CST7, STAP1, LILRA2, IRF5, IL2RG, GBP2, PRKCH, CSTB, CCL5, RGS1, LCP2, B2M, TLR7, TLR8, CD3E, REL, C5AR1, CD84, PYCARD, FUCA1, KLHL6, CD37, IFNGR2, SERPINB9, JAK3, MYO1G, MYO10, PI4K2A, CX3CR1, GZMH, GMFG, STX11, HLA-DPB1, HLA-A, HLA-DOB, FPR3, CMTM6, FCER1G, SARM1, VAMP8, HLA-E, IFNGR1, CD58, CD27, ICAM3, SPTAN1, NFAM1, LCP1, CD1D, CCL2, CASP4, MX2, CD4, C1RL, ITGAL, FCGR2A, TNFSF13, TYROBP, PRKCD, RAC2, GZMA, PSAP, DAPP1, PTPN6, CD300LF, HLA-DRB1, S100A9, C1R, IRAG2, CD69, SPN, SECTM1, RHOA, PDCD1, ALOX5, HCST, IL12RB1, IL4R, CARD11, SP110, CTSB, FCGR2C, CD74, DOCK2, CTSS, TBKBP1, TGFB1, RELB, ARSA, TRPM2, CD40LG, PECAM1, GPLD1, PSMB10, NCKAP1L, NPC2, TIPE2, MR1, SLC2A5, CORO1A, S100A11, CD48, BRI3, HLA-DRA, LPXN, PSME2, PIK3CD, IRF8, NCF1, TLR6, OSTF1, IFI35, CTSW, CTSD, TNFRSF14, IL10RB, C1QB, IL16, GRB2, AGA, CNPY3, PSMB8, SIGLEC5, HLA-DMA, HAMP, B4GALT1, TMBIM1, LY96, LILRA6, C1QC, CFI, VSIG4, RIN3, CD6, UNC93B1, MYO1F, TRIM38, RHOG, MAN2B1, MICB, RNF135, LILRB3, POU2F2, LYN, TLR1, SIGLEC14, ITGAM, CTSC, IFI30
